Paper: PMC6277765
Gene lists read by software from the paper's tables and supplementary files (Rummagene). Names were converted to human gene symbols, whatever the organism studied; row order is not kept.

Column: Table_3.XLSX-Sheet1-Gene
Caption: not vary significantly during inflammation (data not shown). Primers are listed in Supplementary Table **3**  qPCR Primer details  Click here for additional data file
Genes (7): IL6, CCL8, IL1B, GAPDH, TNF, CXCL1, CCL7
